Paper: PMC4868729
Gene lists read by software from the paper's tables and supplementary files (Rummagene). Names were converted to human gene symbols, whatever the organism studied; row order is not kept.

Column: oncotarget-07-5892.nxml--Gene_mouse
Caption: characterized GDRD-induced and hypopharyngeal cancer related phenotypes in our in vitro study on HHKs [**1**]  Mouse genes (targets and GAPDH) and their detected transcripts, analyzed by real time qPCR, in murine hypopharyngeal mucosaGAPDHRELASTAT3WNT5ABCL-2TNFAEGFR
Genes (6): EGFR GAPDH RELA STAT3 TNF WNT5A
